Paper: PMC6900328
Source: Rummagene, which extracts columns of genes from supplementary tables. Genes are given as human symbols even where the study used another organism, and not in the table's order.

Column: 97320630015772.nxml--Gene
Caption: Genes that have a large mean difference when compared to the control group with low standard deviation is given. The common genes among the cancer types are shown in boldGPATCH1KCNH4AHCYL1AQP8CD209FNTBC3orf39MXD1SUHW4
Genes (13): CBLL2 CBLN3 CRHR1 GDF2 GRM2 KCNT1 MYOG NTSR1 ODF4 OR2AG1 OR2B11 OR5I1 RNF151

Column: 97320630015772.nxml--Colon
Genes (6): CLDN4 KDF1 KLHL9 KRTCAP3 SPINT2 TMEM125

Column: 97320630015772.nxml--Renal
Genes (9): AHCYL1 AQP8 CD209 FNTB GPATCH1 KCNH4 MXD1 POMGNT2 ZNF280D
